Gene lists read by software from the paper's tables and supplementary files (Rummagene). Names were converted to human gene symbols, whatever the organism studied; row order is not kept.

Genes (17): AIM2 CTSL HESX1 HJURP IFI6 IFIH1 ISG15 LGALS3BP MAP3K7CL MSR1 OAS1 OAS2 RPS24 RTP4 SIGLEC1 TCN2 ZBP1
Column: Table_1.xlsx-S9-fig5d-Unnamed_9

Genes (6): CARD16 CHMP5 KLRB1 NT5C3A OSM PMAIP1
Column: Table_1.xlsx-S13-fig6d-Unnamed_8

Genes (754): ABCA1 ABCD1 ABHD13 ABI3 ABTB2 ACOT9 ACSL6 ACTA2 ACTR6 ADA2 ADAMTSL4 ADAP2 ADAR ADCY7 ADM ADPRH AGRN AIM2 AK6 AKAP19 ALOX12B ALPL AMBRA1 ANKFY1 ANKRD22 ANKRD36 ANKRD36C ANKRD49 ANXA1 AP5B1 APCDD1 APOBEC3A APOBEC3B APOBEC3F APOL1 APOL2 APOL6 AREG ARG1 ARGLU1 ARHGAP23 ARHGEF10L ARHGEF11 ARL3 ARR3 ATF3 ATF5 ATG5 ATOSA ATP5MG ATP5MJ ATP6V1G1 AXL AZI2 BAHCC1 BAIAP3 BATF2 BATF3 BCL2A1 BEX2 BIRC2 BLOC1S2 BLVRA BMPR2 BORCS7 BRCA2 BRICD5 BST2 C12orf57 C1D C1GALT1 C1QA C1QB C1QC C3 C3AR1 CA4 CACNA1A CALHM6 CAPG CAPZA2 CARD16 CASP1 CASP10 CASP3 CASP5 CASZ1 CAVIN2 CBR1 CCDC112 CCDC194 CCDC66 CCDC82 CCL2 CCL4L2 CCL8 CCNC CCRL2 CD101 CD163L1 CD1C CD274 CD2AP CD300E CD300H CD38 CDK18 CDKL5 CDKN1A CDKN1C CDT1 CEACAM1 CEACAM19 CEP290 CEP70 CEP85L CETP CFAP36 CFAP45 CFAP70 CGAS CGRRF1 CHI3L1 CHMP5 CIMAP1B CKB CLDN23 CLEC2B CLEC4F CLEC9A CLK1 CLK4 CLMB CMKLR1 CMPK1 CMPK2 CMTR1 CNDP2 CNP COL8A2 COLEC12 COMMD10 COMMD3 COMMD6 COMMD8 COPS2 COX7B COX7C CRBN CRIP2 CROCC2 CSF1R CST3 CTSL CUX1 CX3CR1 CXCL1 CXCL10 CXCL6 CXCL8 CYP4F22 CYREN DBF4B DBI DBNDD1 DDIT3 DDX60 DDX60L DHX58 DISC1 DNAJC19 DOCK4 DORIP1 DPEP3 DPH5 DPY30 DRAP1 DTX3L DUSP1 DUSP5 DYNLT3 EAF2 EEF1A1 EEF1B2 EFHC2 EGR1 EGR2 EGR3 EIF2AK2 EIF3E EMC2 ENTPD2 EPB41L3 EPHA2 EPHB2 EPHB4 EPSTI1 ERMN ETV7 EVI2A EXOC3L1 FAM177B FAM227B FAM76B FAM8A1 FANCA FANCM FAU FBXO39 FBXO6 FCER1A FCN1 FCN2 FFAR2 FFAR3 FGD2 FGFR1OP2 FMNL2 FOS FOSB FRMD3 FRRS1 FXYD6 G0S2 GALM GBP1 GBP3 GBP5 GCH1 GCNT4 GIMAP2 GIMAP8 GKAP1 GNG11 GNL3 GOLGA8A GORASP1 GPATCH11 GPBAR1 GPD2 GPR157 GPR160 GPR84 GPT GRAMD1B GRAMD1C GRIN2D GRIN3A GRN GSKIP GTF2F2 GTPBP1 GTPBP2 GTSF1L GUCY1A1 GZMK H1-0 H4C8 HDX HEG1 HELZ2 HERC5 HERC6 HES4 HESX1 HIGD1A HINT1 HMGB1 HMGB2 HNMT HPGD HSH2D HSPA14 IDI1 IDO1 IFI16 IFI27 IFI35 IFI44 IFI44L IFI6 IFIH1 IFIT1 IFIT2 IFIT3 IFIT5 IFITM1 IFITM3 IFRD1 IFT56 IL15RA IL1RN IL27 IL4I1 IMMP1L IPO4 IRF5 IRF7 ISG15 ISG20 ITGB3BP ITGB4 ITPRIPL2 ITSN1 JAK2 JPH4 JUP KATNBL1 KCND1 KCNMB1 KCNS1 KCTD14 KIAA0319L KIAA1958 KISS1R KLHDC7B KLHDC8B KLRB1 KLRF1 KPTN KRCC1 KREMEN1 LAG3 LAMP3 LAMTOR3 LAP3 LARP7 LDLR LGALS3BP LGALS9 LHFPL2 LIF LILRB1 LILRB4 LMNB1 LMO2 LPAR6 LRRC3 LSM3 LSM5 LSM8 LXN LY6E LY96 LYSMD2 LZTFL1 MAFB MAP2K6 MAP3K7CL MARCO MASTL MATCAP1 MDK MED31 MED7 MEFV MERTK MESP2 METTL5 MGLL MKKS MLF1 MLKL MMS22L MOB3C MOB4 MOV10 MPP2 MRPL1 MRPL22 MRPL32 MRPL47 MRPL50 MRPS33 MS4A7 MSR1 MT1E MT1F MT2A MTERF1 MTERF2 MTX2 MUSTN1 MX1 MX2 MYBL1 MYBPH MYD88 MYNN MYO18A MYOF NAGK NAPA NDC80 NDUFA5 NDUFAF2 NDUFAF8 NDUFB3 NDUFS5 NECAB2 NEURL1 NEXN NFKBIE NFYB NHSL1 NID1 NKD1 NMB NMD3 NPR2 NR4A1 NRCAM NSMCE2 NT5C3A NTNG2 NTSR1 NUB1 NUDCD1 OAS1 OAS2 OAS3 OASL OLFML2B ORM1 ORM2 OSBPL5 OSBPL8 OSM OTOF OXSM P2RX7 P2RY2 P2RY6 PABIR3 PAGE2B PARP10 PARP12 PARP14 PARP9 PCMTD2 PCNP PDCD10 PDE9A PDGFRB PDIK1L PFDN4 PFDN5 PFN2 PGA4 PGBD5 PHACTR2 PHF11 PI3 PI4K2B PIK3AP1 PIWIL4 PLAAT1 PLAC8 PLAGL2 PLSCR1 PLSCR4 PLXNB2 PMAIP1 PML PNPT1 POLR2K PPBP PPIG PPL PPM1K PPP4R2 PRELID3A PRIMPOL PRKCE PRKD2 PSMC6 PTBP2 PTGS2 PTP4A1 PTPRO PTPRU PTRHD1 PTS PYROXD1 RAB18 RAPGEF3 RBBP8 RBCK1 RBIS RBM43 RCN2 RET RFLNB RGL1 RGS12 RGS18 RGS2 RHBDF2 RIGI RIN1 RIN2 RNF213 RNF31 RPGR RPL10 RPL10A RPL11 RPL13 RPL13A RPL21 RPL22L1 RPL23 RPL24 RPL26 RPL27 RPL27A RPL3 RPL30 RPL31 RPL32 RPL34 RPL35 RPL37 RPL39 RPL39L RPL4 RPL41 RPL5 RPL7 RPL9 RPLP0 RPP25 RPS10 RPS13 RPS14 RPS16 RPS18 RPS20 RPS21 RPS23 RPS24 RPS25 RPS27 RPS27A RPS27L RPS29 RPS3 RPS3A RPS5 RPS6 RPS7 RPS8 RPSA RSAD2 RSL24D1 RSPH9 RTCB RTL5 RTP4 RUBCN RUFY4 RWDD1 RWDD2A S100A8 S1PR2 SAMD4A SAMD9 SAMD9L SAT1 SCARB2 SCD SCIMP SDC3 SDS SDSL SECTM1 SELENOK SEM1 SEPTIN4 SERF1B SERPINB9 SERPING1 SFN SH2D1A SHFL SHISA5 SIGLEC1 SIGLEC11 SIGLEC14 SIGLEC16 SLC16A11 SLC1A3 SLC22A16 SLC24A4 SLC26A11 SLC27A3 SLC27A5 SLC35A1 SLC35F6 SLC37A2 SLC49A3 SLC6A12 SLFN12 SLIRP SLPI SMIM11 SMTNL1 SNRPE SOAT2 SOCS1 SOCS5 SP100 SP110 SP140 SPATS2L SPEG SPN SPTLC2 SPX SRC SRGAP2 SRGAP2B SRGAP2C SRGN SSTR3 STAC3 STARD8 STAT1 STAT2 STIMATE STX11 SUB1 SVIP SYNPO TAF13 TATDN1 TBC1D24 TBC1D4 TBC1D8 TC2N TCF7L2 TCN2 TDRD7 TENT5A TFEC TGM2 TGM3 TIMM10 TIMM8B TJP2 TLDC2 TLR7 TMA7 TMEM106A TMEM117 TMEM123 TMEM126B TMEM140 TMEM150B TMEM182 TMEM229B TMEM255A TMEM267 TMEM268 TMEM51 TMPPE TNFAIP6 TNFRSF8 TNFSF10 TNFSF13B TOGARAM1 TOMM5 TOMM7 TOR1B TP53INP2 TPP1 TPRKB TPT1 TRAFD1 TRANK1 TRAPPC13 TRAPPC2B TRAT1 TRDMT1 TRIAP1 TRIM14 TRIM21 TRIM22 TRIM25 TRIM38 TRIM5 TRIM56 TRIM6 TRIM69 TRMT11 TSGA10IP TSLIG1 TTC21A TTC32 TTC33 TTYH3 TWF1 TXNDC9 TYMP TZMP1 UBE2L6 UBE2O UBQLNL UNC93B1 UQCRB UQCRH UQCRHL USP18 USP53 VCPKMT VNN1 VRK2 WARS1 WNT10B WNT4 XAF1 XKR6 XRCC4 XRN1 YAF2 ZBP1 ZC3HAV1 ZCCHC10 ZCCHC2 ZFAND1 ZFP37 ZFYVE26 ZNF141 ZNF181 ZNF195 ZNF277 ZNF302 ZNF493 ZNF496 ZNF529 ZNF568 ZNF571 ZNF582 ZNF587 ZNF675 ZNF684 ZNF703 ZNF737 ZNF771 ZNF799 ZNF83 ZNF85 ZNF92 ZNFX1
Column: Table_1.xlsx-S14-SupplFig1-Unnamed_0

Genes (89): ABTB2 APOL1 BATF2 BST2 C12orf57 CASP5 CCL2 CCL8 CDT1 CEACAM1 CMKLR1 DPH5 DTX3L DUSP1 EEF1B2 EXOC3L1 FFAR2 GIMAP8 GNL3 GORASP1 GPD2 GRIN3A GRN GTPBP2 HES4 HESX1 IFI16 IFI6 IL1RN IL27 IL4I1 JUP KIAA0319L LGALS3BP LGALS9 LMO2 MDK MEFV MOV10 MS4A7 MSR1 MT2A MX2 NEXN NTNG2 NUB1 OAS1 OAS2 OASL PARP12 PARP9 PHACTR2 PIK3AP1 PML RIGI RPL10A RPL5 RPLP0 RPS21 RPS24 RPS5 RPS7 RSAD2 RSPH9 RUFY4 SAMD9 SCIMP SERPING1 SIGLEC1 SLC27A3 SOCS1 SP110 SRGAP2 TCN2 TDRD7 TMEM140 TNFSF13B TRAFD1 TRIM14 TRIM56 TRIM6 TTC21A UBE2L6 UBQLNL UNC93B1 XAF1 ZBP1 ZC3HAV1 ZNFX1
Column: Table_1.xlsx-S17-Overlap_NDI_DVT1-DVT2-Supplementary_Table_S16_Common_DEGs_in_NDI_DVT1_and_DVT2_data_sets

Genes (33): BCL2A1 CALY CARD16 CD1E CHMP5 CMPK2 DDX60L EIF2AK2 EPSTI1 HERC6 JAK2 KIAA1958 LAP3 MAP2K3 MBNL3 MT-ATP8 MT-ND4 NDUFA5 PLSCR2 RPL26 RPL36A RPL7 RTBDN SAMD9L SARDH SMIM24 STAT1 TGM2 TRIM22 USP18 ZCCHC2 ZNG1B ZNG1E
Column: Table_1.xlsx-S17-Overlap_NDI_DVT1-DVT2-Unnamed_1

Genes (25): DDX60 DHX58 GBP1 HELZ2 HERC5 IFI44 IFI44L IFIH1 IFIT1 IFIT2 IFIT3 IFIT5 ISG15 LAMP3 OAS3 PARP14 PLSCR1 RIN2 RTP4 SAMD4A SPATS2L TMEM123 TNFSF10 TOR1B TRIM5
Column: Table_1.xlsx-S17-Overlap_NDI_DVT1-DVT2-Unnamed_2

Genes (38): ALPL APOBEC3B C1QA C1QB C1QC CCL2 CD38 CRIP2 DBNDD1 DPEP3 DUSP5 FBXO6 GALM IFI35 IFI44L JUP KCTD14 LGALS3BP LMNB1 MT2A MYBPH NDC80 NECAB2 OAS2 OTOF P2RY6 PI3 PLAC8 RGL1 RNF213 SERPING1 SLPI SOCS1 TCN2 TGM3 TIMM10 TRIM69 ZBP1
Column: Table_1.xlsx-S17-Overlap_NDI_DVT1-DVT2-Unnamed_4

Genes (120): APOL1 AQP1 ASCC2 ATP6V0D1 ATXN7 B2M BATF2 BCL2L1 BCR BLVRB CD69 CD79A CENPQ CHMP5 CMTR1 COMMD6 CXCR2 DDX60 DDX60L DENND1C DOCK8 DYSF EMC2 ENG EPB41L3 EPB42 EPSTI1 ETV7 FBXO11 FCN2 FMNL2 FOXH1 GIT2 GP1BA HELZ2 HERC5 HIF1A HIP1 IFIH1 IFIT1 IFIT3 IFIT5 IL6R INPP5K IRF8 JAK2 KIDINS220 KLF1 KMT2C MAP1LC3B MAST3 METTL18 MICAL2 MIS18A MORC3 MT-ND4 MX1 MXI1 NCF4 NCK1 NDUFA5 NPTN NT5C3A OAS3 OASL OAZ1 OGA ORM1 OSBP2 PARP9 PHF11 PMAIP1 PTAFR PTPN6 RBM4 RNASET2 RPL26 RPL26L1 RPL31 RPL34 RPL36A RPS5 RSAD2 SAMD9 SCARB2 SERPINI1 SHKBP1 SNTB1 SRBD1 STAT1 TBKBP1 TMEM123 TMEM126B TMEM165 TNFSF10 TNS1 TOR1B TREM1 TRIM38 TSC22D3 UBB UBE2L6 UCP2 UNC119 UQCRB USP18 USP25 VCPIP1 VPS13A XAF1 YBX3 ZC3HAV1 ZCCHC10 ZCCHC2 ZFP36L2 ZNF564 ZNF684 ZNF92 ZNG1E ZRANB2
Column: Table_1.xlsx-S17-Overlap_NDI_DVT1-DVT2-Unnamed_5

Genes (10): GBP1 IFI27 IFI44 ISG15 LAMP3 LAP3 PLSCR1 RTP4 SAMD4A SPATS2L
Column: Table_1.xlsx-S17-Overlap_NDI_DVT1-DVT2-Unnamed_6

Genes (70): APOL1 BATF2 BST2 C12orf57 CASP5 CEACAM1 CMKLR1 DHX58 DPH5 DTX3L DUSP1 EEF1B2 FFAR2 GIMAP8 GNL3 GORASP1 GPD2 GRIN3A GTPBP2 HES4 IFI16 IL1RN IL27 JUP KIAA0319L LGALS9 MDK MEFV MOV10 MS4A7 MSR1 MT2A MX2 NEXN NTNG2 NUB1 PARP12 PARP9 PIK3AP1 PLSCR1 PML RIN2 RPL10A RPL5 RPLP0 RPS21 RPS24 RPS7 RSPH9 SAMD4A SAMD9 SCIMP SP110 SRGAP2 TDRD7 TMEM123 TMEM140 TNFSF10 TOR1B TRAFD1 TRIM14 TRIM5 TRIM56 TRIM6 TTC21A UBE2L6 UBQLNL ZBP1 ZC3HAV1 ZNFX1
Column: Table_1.xlsx-S19-Overlap_NDI_DVT1-DVT3-Supplementary_Table_S18_Common_DEGs_in_NDI_DVT1_and_DVT3_data_sets

Genes (1168): AARSD1 ABCA2 ABCA7 ABCB6 ABHD11 ABHD14A ABHD8 ACADS ACAP3 ACBD7 ACCSL ACD ACER1 ACHE ACP4 ACTC1 ACTN2 ACTN3 ACY1 ADAM15 ADAMTS9 ADAMTSL1 ADCK5 ADCY2 ADCY6 ADCYAP1R1 ADGRA2 ADGRB2 ADGRF4 ADGRF5 ADGRG7 ADGRL3 ADPRS ADRM1 ADSS1 AEBP1 AGPAT2 AGRN AIFM3 AIP AK1 AKT1 AKT1S1 ALDH4A1 ALDOC ALKBH7 AMDHD2 ANAPC11 ANKRD24 ANO8 ANO9 ANTKMT AP5Z1 APEH APOL4 APRT AQP7 ARAP1 ARHGAP23 ARHGAP28 ARHGAP4 ARHGAP45 ARHGEF1 ARHGEF19 ARHGEF25 ARHGEF4 ARID5A ARL2 ARMC5 ARMC6 ARMH1 ARNT2 ARRDC1 ARSA ARVCF ASB2 ASIC1 ASL ASPSCR1 ATAD3A ATAD3B ATG2A ATG4D ATP13A2 ATP1A3 ATP2B2 ATP5F1D ATP6V0D1 AURKAIP1 AVPR2 B3GNT2 B3GNT8 B4GALT2 B4GALT7 BAG5 BAIAP3 BAP1 BASP1 BATF BAX BBC3 BCAT2 BCKDHA BEST4 BID BIN1 BLVRB BMP1 BOLA2 BOLA2B BOP1 BORCS5 BRF2 BRINP1 BRMS1 BSCL2 BTBD2 C10orf95 C14orf39 C16orf86 C19orf25 C19orf53 C1QA C1QB C1orf122 C2 C22orf15 C2CD4D C3 CA11 CABP1 CACFD1 CACNA1I CACNB1 CALHM1 CALHM4 CAMK2N1 CAPG CAPN1 CAPN11 CARD9 CARMIL2 CASR CAVIN3 CCDC102A CCDC106 CCDC107 CCDC124 CCDC134 CCDC154 CCDC183 CCDC22 CCDC24 CCDC33 CCDC40 CCDC60 CCDC78 CCDC85B CCDC86 CCDC88B CCL3 CCL5 CCR1 CD151 CD300C CD300LG CD320 CD68 CD7 CD79B CD81 CDC20 CDC34 CDCA5 CDCP1 CDH20 CDHR2 CDK3 CEBPD CELSR2 CEP131 CES5A CFAP119 CHCHD6 CHIA CHID1 CHLSN CHMP1A CHRNA2 CHRNA6 CHST13 CHTF18 CIAO3 CIB1 CIB2 CIC CIDEB CIMIP2A CKMT1A CLDN5 CLDND2 CLGN CLIC3 CLIP2 CLPP CLPTM1 CLUH CMPK2 CMTM3 CMTM5 CNP CNTNAP5 COL4A5 COL6A2 COL7A1 COMMD4 COMMD5 COMTD1 COPE CORO1A CORO6 COX14 COX4I1 COXFA4L2 CPLANE2 CPSF1 CRACR2B CRB3 CRIP1 CRIP2 CRKL CSMD2 CSRNP1 CTDSP1 CTSD CTSW CTU1 CTU2 CUEDC2 CUL7 CXCR3 CXCR5 CXXC1 CYB5D1 CYBA CYC1 CYP19A1 CYP2D7 CYP4A11 CYP4F8 D2HGDH DAPK3 DCAF15 DCHS1 DCXR DDX39A DDX49 DDX54 DEF6 DEFB1 DEGS2 DES DEXI DGAT1 DGCR6L DGKQ DGKZ DIPK1B DISP3 DLG4 DLGAP3 DLK2 DMAP1 DMPK DNAH1 DNAI2 DNAJC5 DNLZ DOCK6 DOHH DPF1 DPH1 DPM3 DPP7 DPYSL4 DRC7 DTX4 DUS3L DUSP18 DUSP19 DUSP2 DVL1 DYNC2I2 DYRK1B DYRK3 E2F1 E4F1 EBP ECE2 EEF1D EFNB1 EGFL8 EIF2AK2 EIF4EBP1 EIF4EBP2 EIF6 ELAVL4 ELF5 ELMO3 ELOB ELOF1 EMC6 EMC9 EMID1 EMP2 EMP3 ENDOG ENG ENGASE ENHO ENKD1 ENO3 ENTPD6 ENTREP1 EPHA1 EPN1 EPS8L2 EPSTI1 EPX ERCC2 ERGIC1 ESRP2 ETNK2 ETV3L EVA1B EVI5L EVPL EXD3 EYA4 F12 F2RL3 FAAH FAAP20 FAM174C FAM178B FAM220A FAM234A FAM3D FAM50A FAM78B FAP FARSA FAT3 FAU FBLN2 FBXL6 FBXO2 FBXO24 FBXO32 FBXO6 FBXW5 FBXW9 FCGBP FCGRT FCHO1 FCN2 FDXR FEN1 FER1L6 FES FGF17 FGF20 FGFBP2 FITM1 FKBP2 FKBP8 FLG FLNA FLRT1 FLT3LG FLYWCH2 FNDC11 FOLR2 FOLR3 FOXD4L6 FPGS FREY1 FRRS1L FSCN2 FSD1 FSTL3 FUOM FUT7 FZR1 G6PC3 G6PD GABRP GADD45B GADD45GIP1 GALK1 GAMT GANAB GAS2L1 GATA1 GCAT GCHFR GDI1 GEMIN4 GFER GFUS GINS3 GIPC1 GIPR GIT1 GJC2 GLI4 GMPPB GNA13 GNB2 GNMT GPAA1 GPC1 GPD1 GPD1L GPR108 GPR137 GPR162 GPR35 GPRASP3 GPS1 GPX4 GRAP GRAPL GRIA1 GRID1 GRID2IP GRIN2A GRK6 GSDMD GSTP1 GTF2H4 GUCA1B GUK1 GULP1 GZMM H1-4 H2AC11 H2AC20 H2BC12 H4C11 H4C2 H4C5 HAGHL HBA1 HBA2 HBB HBM HBQ1 HCFC1R1 HCST HDAC11 HDGFL2 HERC6 HEXIM2 HGH1 HIRIP3 HK3 HLA-DRB1 HLA-G HMCN2 HMGA1 HMGB4 HMGCLL1 HRAS HROB HSD17B10 HSD3B7 HSF4 HSFX1 HSPBP1 HUNK HYAL2 HYAL3 ICAM3 IER2 IFI27 IFI27L2 IFI35 IFITM2 IFITM3 IFRD2 IGDCC4 IGLL5 IGSF8 IKBKG IL17RC IL1RAPL1 IL40 IL9R INF2 INHBB INKA1 INSYN1 INTS1 INTS5 IPO4 IRF7 ISOC2 ISYNA1 ITGA2B ITGA7 ITGB7 ITIH1 ITM2C ITPRIPL1 IZUMO4 JAZF1 JMJD8 JOSD2 KATNB1 KCNH1 KCNH2 KCNH3 KCNJ15 KCNK16 KCNK5 KCNK7 KCNN4 KCTD17 KCTD19 KEAP1 KIF18B KIF19 KIFC1 KIFC2 KIRREL1 KLC2 KLC4 KLF1 KLF16 KLHDC7B KLHL25 KMT5C KPNA7 KRT13 KRT7 KRT79 LAG3 LAMB3 LAP3 LARGE2 LAT LCN12 LCN8 LDHD LENG1 LENG8 LGALS1 LGALS2 LGALS4 LIFR LILRA4 LIM2 LIMK1 LIMS2 LIPT1 LITAF LLGL1 LMAN2 LMF1 LMF2 LMTK3 LONP1 LRATD1 LRCH4 LRFN3 LRRC25 LRRC45 LRRC4C LRRC71 LRRC75B LRWD1 LSM4 LSM7 LSS LTB LTK LY6E LY6G6F LYL1 LYNX1 LYPD2 MAMDC4 MAN2B1 MAP1LC3A MAP2K2 MAP2K7 MAP3K11 MAP3K6 MAPK11 MARCKS MASP1 MATK MBD3 MC1R MCOLN1 MCRIP1 MCRIP2 MED16 MEGF6 MEIS3 MELTF MEN1 METTL26 MFAP4 MFSD12 MGAT2 MICOS13 MIF MIIP MLLT6 MLPH MLST8 MMGT1 MMP11 MMP14 MMP17 MMP9 MNS1 MON1A MORN1 MOSPD3 MPG MPND MPP2 MPST MPV17L2 MRC2 MRM1 MROH2A MRPL14 MRPL23 MRPL4 MRPL41 MRPL53 MRPL54 MRPS18A MS4A12 MS4A8 MT1X MUC4 MVD MX1 MXRA8 MYBBP1A MYBL2 MYBPH MYH7B MYL11 MYL5 MYL6B MYO15B MYO18A MYO1C MYO7B MYOM3 MZB1 NAALADL1 NAB2 NACC1 NAGLU NANOS3 NAPRT NAT14 NAT8 NBEAL2 NBL1 NCAPH2 NCDN NCLN NDNF NDST2 NDUFA11 NDUFA13 NDUFA3 NDUFA7 NDUFB7 NDUFS8 NECAB2 NECAB3 NECTIN1 NEK8 NEU1 NEURL4 NFKBIL1 NHLRC4 NIBAN3 NKG7 NKX6-3 NLGN4X NLRP4 NLRP6 NOC4L NOL12 NPDC1 NPEPL1 NPFFR1 NPHP4 NR2F2 NR2F6 NR4A1 NRGN NT5C NT5M NTHL1 NTN5 NUDT1 NUDT14 NUDT18 NUDT22 NUDT8 OBSCN OPCML OPLAH OPRK1 ORAI3 ORM1 OTOF P2RX6 P2RY8 P3H4 PACS2 PADI4 PADI6 PAFAH1B3 PAGR1 PALM2AKAP2 PAQR4 PARD6A PARP10 PAXX PCDH1 PCDH7 PCDHA4 PCDHGC3 PCDHGC5 PCED1A PCNX3 PCOLCE PCP2 PCYT2 PDCD1 PDLIM2 PDXP PDZD4 PDZD7 PEAK3 PELI2 PEMT PFKL PGA4 PGA5 PGAM5 PGAP3 PGLS PGLYRP1 PGPEP1 PHKG1 PHLDB3 PHPT1 PHYHD1 PI16 PIDD1 PIGQ PIK3C2G PIK3R2 PILRB PIP5K1C PKD1 PKN1 PLA2G4E PLA2G5 PLCB3 PLCD1 PLCD3 PLCXD3 PLD3 PLD5 PLEC PLEKHG4 PLEKHG4B PLEKHG5 PLEKHJ1 PLEKHM2 PLIN4 PLOD1 PLOD3 PLXNA1 PLXNB2 PMM1 PNMA6A PNMA8B PNP PNPLA2 POLD1 POLE3 POLR2F POLR2I POLR2L POLRMT PORCN POU6F2 PPAN PPDPF PPFIA3 PPP1CA PPP1R14B PPP1R15A PPP1R27 PPP1R35 PPP1R3G PPP4C PRAM1 PRDX2 PRDX5 PRICKLE3 PRKAA2 PRKAR1B PRKCSH PRMT1 PROB1 PROSER3 PRSS8 PRX PSD PSMB10 PSPN PSTPIP1 PTGDS PTGES2 PTGES3L-AARSD1 PTGIR PTK7 PTOV1 PTPN6 PTRH1 PUF60 PVR PXDN PYCR3 PYGB PYGM QTRT1 R3HDM4 RAB1B RAB37 RABAC1 RABGGTA RAD23A RAD9A RANGAP1 RASA4B RASAL3 RASGRP2 RASSF7 RBM10 RCN3 RECQL4 RELL2 RENBP RETN REX1BD RFNG RFXANK RGMA RGS14 RHBDF1 RHBDF2 RHOT2 RHPN1 RILP RMI1 RNF187 RNF215 RNF217 RNF40 RNF43 RNF5 ROGDI RP1L1 RPL18A RPL36 RPL8 RPLP2 RPP25L RPS15 RPS2 RPS28 RPS9 RPUSD1 RRAS RRP9 RSPO2 RTEL1 RUSC2 RUVBL2 S100A1 S1PR1 S1PR2 S1PR4 SAC3D1 SARS2 SART1 SBF1 SBNO2 SCN4A SCN5A SCUBE1 SCYL1 SDC3 SDF2L1 SDF4 SDSL SELENOM SELENOO SELPLG SEMA5B SEMA6C SEPTIN5 SEPTIN9 SERF2 SERPINF2 SF3B5 SFRP5 SGSM3 SH2B2 SH3GL1 SH3GLB2 SHARPIN SHISA4 SHKBP1 SHPK SIGIRR SIPA1 SLC16A3 SLC22A17 SLC25A1 SLC26A6 SLC27A1 SLC27A4 SLC29A4 SLC2A4 SLC2A4RG SLC2A6 SLC2A8 SLC33A2 SLC35B2 SLC35E4 SLC38A12 SLC38A7 SLC39A1 SLC49A3 SLC4A2 SLC52A2 SLC67A1 SLC6A9 SLC9A5 SLIT3 SLITRK4 SLX9 SMCO2 SMIM1 SMTNL1 SNAI3 SNAPC2 SNPH SNRNP25 SNTA1 SNX21 SNX8 SPATA20 SPATA25 SPATA2L SPATA31C2 SPATA31F1 SPEG SPHK1 SPINDOC SPINT1 SPMIP5 SPMIP8 SPNS1 SPNS2 SPOUT1 SPSB1 SPSB3 SPTBN2 SPTBN4 SPTBN5 SSBP4 SSNA1 SSR4 ST6GALNAC4 STAB1 STAP2 STARD10 STEAP2 STUB1 SULT1A3 SUV39H1 SYNGR2 SYT13 SYTL1 SZRD1 TAF6L TAGLN2 TAS1R3 TBC1D10C TBC1D16 TBKBP1 TBL3 TCEA2 TCEAL4 TCIRG1 TEAD3 TEDC1 TELO2 TESC TEX22 TEX264 TFAP2B TFEB TFPT TGM1 TGM3 THAP3 THEM6 THOP1 TIMM13 TMC4 TMED1 TMEM120A TMEM150B TMEM151B TMEM160 TMEM184B TMEM205 TMEM253 TMEM256 TMEM35A TMEM35B TMEM91 TNFRSF12A TNFRSF18 TNFRSF4 TNK1 TNNI2 TNNT1 TNR TNS1 TOM1 TOMM22 TONSL TP53I13 TPRA1 TPRN TRAF2 TRAIP TRAPPC6A TREX2 TRIM28 TRIM47 TRIP10 TRMT1 TRMT2A TRMT61A TRPM2 TRPV2 TRUB2 TSC22D4 TSEN54 TSNARE1 TSNAXIP1 TSPAN4 TSPO TSPYL1 TSR3 TTC24 TUBA3D TUBA4B TUBA8 TUBB2B TUBB4B TUBGCP6 TUFM TWF2 TYMP TYRO3 U2AF2 UBA7 UBB UBTD1 UBXN6 UCKL1 UGT3A1 UNC13D UNC45A UNC5A UPK3A UQCC2 UQCRC1 URGCP-MRPS24 USP18 USP20 VAMP5 VANGL2 VARS1 VAX1 VILL VPS16 VPS28 VPS51 WDR18 WDR24 WDR62 WDR81 WDR90 WFDC1 XAB2 XKR5 XPNPEP2 XRCC1 XYLT2 YDJC YIF1B YIPF2 YOD1 ZAP70 ZBTB17 ZBTB2 ZBTB39 ZBTB45 ZBTB48 ZC3H3 ZCCHC18 ZDHHC12 ZDHHC8 ZFPM1 ZGLP1 ZGPAT ZMAT5 ZNF235 ZNF296 ZNF316 ZNF337 ZNF35 ZNF443 ZNF446 ZNF460 ZNF469 ZNF500 ZNF513 ZNF517 ZNF593 ZNF653 ZNF683 ZNF775 ZNF805
Column: Table_1.xlsx-S19-Overlap_NDI_DVT1-DVT3-Unnamed_1

Genes (44): CCL2 CCL8 CDT1 CXCL10 DDX60 EXOC3L1 GBP1 GRN HELZ2 HERC5 HESX1 IFI44 IFI44L IFI6 IFIH1 IFIT1 IFIT2 IFIT3 IFIT5 IL4I1 ISG15 LAMP3 LGALS3BP LMO2 OAS1 OAS2 OAS3 OASL PARP14 PHACTR2 RIGI RPS5 RSAD2 RTP4 RUFY4 SERPING1 SIGLEC1 SLC27A3 SOCS1 SPATS2L TCN2 TNFSF13B UNC93B1 XAF1
Column: Table_1.xlsx-S19-Overlap_NDI_DVT1-DVT3-Unnamed_2

Genes (24): ALPL APOBEC3B C1QC DBNDD1 DUSP5 GALM GBP1 JUP KCTD14 LAP3 LMNB1 MT2A NDC80 OAS2 P2RY6 PLAC8 RGL1 RNF213 RTP4 SAMD4A SERPING1 SLPI TRIM69 ZBP1
Column: Table_1.xlsx-S19-Overlap_NDI_DVT1-DVT3-Unnamed_4

Paper: PMC10912564 (part 9 of 10)
